Paper: PMC11767019
Source: Rummagene, which extracts columns of genes from supplementary tables. Genes are given as human symbols even where the study used another organism, and not in the table's order.

Column: medicina-61-00083.nxml-Table_1-Locus
Genes (23): ABO ADCY5 ADIPOQ APOE BUD13 CETP CYP2R1 FNDC5 FTO GCKR IGF2BP2 IRS1 JAZF1 MBOAT7 MRTFA MTHFR NOS3 PNPLA3 PPARG SLC30A8 TCF7L2 TM6SF2 ZPR1
